Paper: PMC10732492
Gene lists read by software from the paper's tables and supplementary files (Rummagene). Names were converted to human gene symbols, whatever the organism studied; row order is not kept.

Column: jtim-11-4-jtim-2023-0118.nxml--Cluster
Caption: sharing with other countries and globally, we identified eight clusters based on their interconnectivity. (**Table 2**)  Clusters according to Pairwise Pearson’s correlationC1C2C3C4C5C6C7C8private*
Genes (6): C5, C7, C4A, C3, C2, C6
